Paper: PMC4480702
Source: Rummagene, which extracts columns of genes from supplementary tables. Genes are given as human symbols even where the study used another organism, and not in the table's order.

Column: oncotarget-06-7597-s006.xlsx-Table_S6-Unnamed_6
Caption: was significantly higher than that in pure DCIS (n = 2) (p = 0.022) (**Table S6**)
Genes (715): AAMP ABCA13 ABCC5 ABCD4 ABHD17A ACOT1 ACOX2 ACTN2 ACTRT1 ACTRT2 ADAM8 ADAMTS2 ADD2 ADGRD1 ADGRG4 ADGRV1 AFTPH AGRN AHCYL1 AKR1C2 AKT1 ALDH5A1 ALK AMER3 ANGPTL1 ANKAR ANKMY1 ANKMY2 ANKS1A ANO5 ANPEP AR ARF4 ARHGAP11A ARHGAP17 ARHGAP23 ARHGAP33 ARHGAP5 ARHGAP6 ARHGEF11 ARHGEF18 ARHGEF35 ARL4D ARNT2 ARSH ASB11 ASCL1 ASTL ASXL2 ATAD3C ATL2 ATM ATP1A1 ATP6V0D2 ATP9A ATP9B ATXN2 BACH2 BANP BBS7 BCOR BICRAL BMP8B BORCS5 BPIFA3 BPTF BRCA2 BRI3BP BSN BTBD6 C19orf44 CACNA1B CACNA1E CACNA1G CACNA1H CACNA1S CAPN2 CAPN9 CATSPERD CBFB CBR4 CCDC122 CCDC186 CCDC28A CCDC74B CCDC89 CCER1 CCT7 CDC14A CDC27 CDC42EP1 CDH26 CDK11A CELSR2 CENPE CEP95 CETN1 CFAP210 CFHR1 CGN CHCHD5 CHRNB4 CHST10 CHST12 CIB3 CILP CIT CLDN7 CLEC2A CLTCL1 CLUH CMKLR2 CNKSR1 CNNM4 CNOT9 CNR1 CNTNAP3 CNTNAP3B CNTRL COG1 COG5 COL12A1 COL18A1 COL19A1 COL22A1 COL4A4 COL5A1 COL6A2 CORT COX11 CPLANE1 CPNE7 CPS1 CPSF7 CRCP CRISP3 CS CSMD1 CT47B1 CTAG2 CTCF CTTNBP2 CUX1 CXCR3 CYGB CYP2B6 CYP2D6 DAND5 DAZAP1 DCLK1 DCLK3 DCLRE1A DDN DDR2 DDX20 DEFB112 DENND4B DENND5B DERA DGCR2 DIDO1 DKC1 DLX6 DMD DMKN DNAH1 DNAH10 DNAH14 DNAH5 DNAH9 DNAJC13 DNAJC16 DOCK10 DOCK4 DOCK8 DOCK9 DOP1A DPM3 DPY19L2 DPYD DSCAML1 DSE DSP DST DYNC1I1 DYSF EARS2 ECHDC2 EDAR EEFSEC EIF4A1 ELMO1 ELP4 EPB41L3 EPHA1 EPHX1 EPPK1 ERCC6 ETS2 EXOC4 EXOC8 EYA3 FADS2 FAM133B FAM162B FAM20B FAM222A FANCE FAT1 FAT4 FBXO10 FER1L6 FGA FGFR2 FGG FMNL2 FNDC1 FNDC9 FOLH1 FOXD4 FOXK1 FRMD3 FRMPD4 FRS3 FTH1 FTMT GABRA5 GALNT13 GANC GDF2 GDI1 GINS2 GLG1 GLS GLT1D1 GNAS GNL2 GOLGA6A GP2 GPC3 GPN1 GPR34 GPRIN2 GRIN2D GRM5 GSPT1 GUCY2F H2AC15 H2AZ2 HCLS1 HDGFL2 HEATR1 HEATR5B HERC1 HERC2 HGS HHLA1 HLX HNRNPCL1 HORMAD1 HOXB13 HS3ST6 HSPA6 HSPB3 HSPBP1 HTR3B HTR3D ICE1 IDO1 IFNA7 IFNA8 IFT140 IFT172 IGDCC4 IGSF1 IGSF3 IL17RE IL1RAPL2 IL1RN IMMP1L INPP5A IPO8 IQCE IQSEC3 IRF9 IRS1 ITGA7 ITGB4 ITLN2 ITPR3 ITPRID2 ITPRIPL2 KAT6B KAT8 KCNB2 KCNC1 KCNH1 KCNK7 KCNN1 KCNN3 KCNV1 KDM2A KDM5B KIAA0232 KIF11 KIF18A KIF1A KIF26B KIF4B KLF11 KMT2C KRABD1 KRT1 KRT8 KRT83 KRTAP1-3 KRTAP3-3 KRTAP4-11 KRTAP4-5 KRTAP4-9 KRTAP5-4 LARGE1 LDLR LGALS9B LGR4 LHFPL3 LHFPL6 LILRA2 LILRB2 LRP1B LRRC49 LRRFIP1 LSR LTBP2 LXN MACROD2 MAML2 MAML3 MAP1LC3B MAP3K1 MAP3K6 MAP4K5 MARS2 MASP1 MBD5 MBD6 ME1 MEGF10 MESP2 MET MID1 MLIP MMEL1 MMP19 MMP3 MPDZ MRGPRX4 MRTFA MS4A4A MTCH1 MTNR1B MUC12 MUC16 MUC2 MUC20 MUC4 MUC5B MX2 MXRA5 MYH11 MYLIP MYLK MYO15A MYO5B MYO7A NAA30 NAB1 NACA NACAD NBEAL1 NCAM1 NCOA3 NCOR2 NCR3LG1 NEB NEFH NFAT5 NFE2 NFX1 NHERF2 NIBAN3 NME8 NMNAT2 NOS2 NOTCH1 NOTCH2 NPC1 NRL NRXN2 NSD2 NSMCE2 NT5C3A NTPCR NTRK3 NTSR1 NUDT10 NUDT11 NUMBL NUP160 NWD2 OAS1 ODAD2 ODF1 OLFM3 ONECUT1 OPTN OR10G7 OR14A16 OR2L13 OR2T8 OR4D6 OR52E8 OR52L1 OR52N5 OR8H3 OTUD6A P4HA3 PAGE2B PALM2AKAP2 PAM PARP8 PATJ PAX9 PCDH15 PCDHA11 PCDHA13 PCDHA4 PCDHA5 PCDHA8 PCDHB12 PCDHB13 PCDHB8 PCDHGA1 PCED1A PCGF5 PCIF1 PCM1 PCNT PCYT1B PDE11A PDE4B PDGFRA PER3 PHF2 PHF8 PHKA2 PHKB PHLDB2 PIK3AP1 PIK3CA PIK3R1 PKD2L2 PKHD1 PKHD1L1 PLBD1 PLCH1 PLD3 PLEKHA4 PLEKHG2 PLEKHG4B PLXNA1 PLXNA4 PMS1 PNPLA7 POTEC POTEH POU3F3 PPARGC1B PPM1D PPM1E PPP2R1A PPP2R5B PRADC1 PROK1 PRPF40A PRR5L PRSS37 PSMC6 PTBP3 PTGER2 PTGES2 PTGR2 PTPN12 PTPN13 PTPN21 PTPN3 PTPRB PTPRZ1 PXDN QSOX1 R3HCC1 R3HDM2 RAB34 RAD51AP2 RAD9A RANBP9 RASSF2 RAVER1 RBM12B RBM26 RBM27 RBM4 RBMXL1 RBMXL3 RBSN RELCH REPIN1 RFPL3 RGL3 RGPD3 RGS7 RHPN2 RIMBP2 RIPOR2 RNASE7 RNF181 RNF208 RNF216 ROBO3 ROR1 RPGRIP1L RPS27 RRP12 RUSC2 RYR1 SASH1 SAV1 SBF1 SCAMP2 SCG5 SCN3B SCN4A SCN5A SDK1 SEC14L3 SERPINA12 SERPINF2 SERPINI2 SESN2 SETX SFI1 SH2D6 SH3GLB2 SIGLEC8 SIM2 SKIDA1 SLC12A4 SLC38A8 SLC45A4 SLC6A18 SLITRK5 SMARCA1 SMARCA2 SMARCA4 SMC2 SNAPC3 SON SOX9 SPAG8 SPEF2 SPEM2 SPRING1 SRBD1 SRP68 SRPX SRSF4 SSX1 SSX5 ST3GAL6 STAT6 STAU2 STRA6 STS STUB1 SUPT20HL1 SUPT20HL2 SUSD2 SYNE2 TAF1 TANC1 TANC2 TARBP1 TAS2R30 TAS2R50 TBC1D8 TBC1D9 TCHH TCIRG1 TCN1 TCP11L1 TEFM TEKT5 TENM3 TENM4 TENT4B TEX11 TF TFAP2A TFAP2B TGFB2 TGM2 TGM7 THAP11 THAP12 TIMELESS TMC5 TMEM108 TMEM117 TMEM128 TMEM145 TMEM14B TMEM178B TMEM205 TMEM208 TMEM234 TMEM38A TMPRSS13 TOMM34 TOX2 TP53 TP53AIP1 TPTE2 TRAFD1 TRAK1 TRDN TRIM24 TRIM49 TRIM49B TRIM49C TRIM58 TRPC7 TRPM1 TSEN2 TSEN54 TSPO2 TSSK3 TTC21B TTC28 TTN TWIST1 TYW2 UBAP2 UBE2A UBE2D2 UBE2O UBE4A UBN1 UGT3A1 UPRT URB2 USH2A USP11 USP17L10 USP17L15 USP17L7 USP17L8 USP22 USP32 USP40 USP5 UTP20 VCAN VEGFB VN1R2 VPS41 VPS8 VSIG2 VSIG8 VSTM1 WDFY2 WDR35 WDR90 WFIKKN1 WNK3 WNT7B WWC2 WWOX XAB2 YY1AP1 ZBTB37 ZBTB41 ZC3H18 ZCCHC14 ZFAND4 ZFP28 ZFYVE19 ZHX2 ZNF219 ZNF233 ZNF236 ZNF486 ZNF506 ZNF560 ZNF57 ZNF614 ZNF763 ZNF77 ZNF799 ZNF814 ZNF880 ZNF99 ZNRF3 ZSCAN18 ZSCAN4 ZSCAN5A

Column: oncotarget-06-7597-s008.xlsx-Sheet1-Unnamed_2
Caption: their co-occurrence and found that 372 mutations co-occurred with CNAs in the same samples (**Table S8**)
Genes (246): ABCA13 ABCC5 ABCD4 ABHD17A ACTN2 AFTPH ANGPTL1 ARF4 ARHGAP23 ARHGEF11 ARNT2 ATM BACH2 BRCA2 BTBD6 CACNA1G CACNA1H CACNA1S CAPN2 CAPN9 CBFB CCDC81 CCDC89 CCT7 CDC27 CDH26 CFHR1 CGN CHRNB4 CIB3 COG1 COL22A1 COL6A2 COX11 CRCP CSMD1 CT47B1 CTCF CUX1 DAZAP1 DAZL DCLRE1A DENND4B DGKB DIDO1 DNAH14 DNAH9 DNAJC13 DOCK8 DSCAML1 DSE DYNC1I1 EARS2 EEFSEC EXOC4 EXOC8 FAM133B FAM20B FAT1 FBXO10 FER1L6 FGFR2 FGG GABRA5 GLT1D1 GNAS GNL2 GOLGA6A GP2 GPN1 GRM5 HEATR1 HEATR5B HERC1 HHLA1 HLX HORMAD1 HS3ST6 HSPA6 HTR3B HTR3D ICE1 IFNA7 IFNA8 IFT172 IGSF3 INPP5A IQGAP3 IRF9 ITLN2 KCNB2 KCNH1 KCNN3 KCNV1 KDM5B KIF11 KIF18A KIF26B KRTAP1-3 KRTAP4-5 KRTAP4-9 LARGE1 LHFPL3 LHFPL6 LRP1B LRRC49 LXN MACROD2 MAML2 MAML3 MAP3K6 MAP4K5 ME1 MID1 MPDZ MTNR1B MUC12 MUC2 MUC20 MUC4 MX2 MXRA5 MYO7A NAA30 NACAD NEB NFX1 NMNAT2 NOS2 NRL NSD2 NSMCE2 NTSR1 OAS1 OLFM3 ONECUT1 OR10G7 OR14A16 OR2L13 OR52E8 P4HA3 PAM PCDHA11 PCDHA8 PCDHB12 PCDHGA1 PHF2 PIK3CA PKD2L2 PKHD1L1 PLEKHA4 PLEKHG4B PLXNA1 POTEH PPM1D PRPF40A PSMC6 PTBP3 PTEN PTGER2 PTGES2 PTPN21 PXDN QSOX1 RANBP9 RASSF2 RBM12B RFPL3 RGS7 RNF208 RPS27 RRP12 RUSC2 SAV1 SCG5 SCN4A SCN5A SEC14L3 SERPINA12 SERPINF2 SERPINI2 SESN2 SFI1 SKA3 SLC45A4 SLC7A13 SLITRK5 SMARCA2 SNAPC3 SON SPACA9 SPAG8 SSX5 ST3GAL6 STAT6 STAU2 STRA6 SUPT20HL2 SUSD2 SYNE2 TANC2 TARBP1 TBC1D9 TCP11L1 TEFM TENM3 TENM4 TGFB2 TIMELESS TMC5 TMEM14B TMEM178B TMEM205 TMEM208 TMPRSS13 TOX2 TP53 TPTE2 TRAFD1 TRDN TRIM24 TRIM58 TRPC7 TRPM1 TSEN2 TSEN54 TTN TYW2 UBAP2 UBE2D2 UGT3A1 UPRT URB2 USH2A USP17L15 USP22 VCAN VEGFB VPS41 VPS8 WDR35 WDR90 YY1AP1 ZBTB41 ZHX2 ZNF799

Column: oncotarget-06-7597-s002.xlsx-Table_S1-Unnamed_3
Caption: normal genomes. A total of 1,130 somatic mutations (1,007 point mutations and 123 indels (**Table S1**)
Genes (707): AAMP ABCA13 ABCC5 ABCD4 ABHD17A ACOT1 ACOX2 ACTN2 ACTRT1 ACTRT2 ADAM8 ADAMTS2 ADD2 ADGRD1 ADGRG4 ADGRV1 AFTPH AGRN AHCYL1 AKR1C2 AKT1 ALDH5A1 ALK AMER3 ANGPTL1 ANKAR ANKMY1 ANKMY2 ANKS1A ANO5 ANPEP AR ARF4 ARHGAP11A ARHGAP17 ARHGAP23 ARHGAP33 ARHGAP5 ARHGAP6 ARHGEF11 ARHGEF18 ARHGEF35 ARL4D ARNT2 ARSH ASB11 ASCL1 ASTL ATAD3C ATL2 ATM ATP1A1 ATP6V0D2 ATP9A ATP9B ATXN2 BACH2 BANP BBS7 BCOR BICRAL BORCS5 BPIFA3 BPTF BRCA2 BRI3BP BSN BTBD6 C19orf44 CACNA1B CACNA1E CACNA1G CACNA1H CAPN2 CAPN9 CATSPERD CBFB CBR4 CCDC122 CCDC186 CCDC28A CCDC74B CCDC89 CCER1 CCT7 CDC14A CDC27 CDC42EP1 CDH26 CDK11A CELSR2 CENPE CEP95 CETN1 CFAP210 CFHR1 CGN CHCHD5 CHRNB4 CHST10 CHST12 CILP CIT CLDN7 CLEC2A CLTCL1 CMKLR2 CNKSR1 CNNM4 CNOT9 CNR1 CNTNAP3 CNTNAP3B CNTRL COG1 COG5 COL12A1 COL18A1 COL19A1 COL22A1 COL4A4 COL5A1 COL6A2 CORT COX11 CPLANE1 CPNE7 CPS1 CPSF7 CRCP CRISP3 CS CSMD1 CT47B1 CTAG2 CTCF CTTNBP2 CUX1 CXCR3 CYGB CYP2B6 CYP2D6 DAND5 DAZAP1 DCLK1 DCLK3 DCLRE1A DDN DDR2 DDX20 DEFB112 DENND4B DENND5B DERA DGCR2 DGKB DIDO1 DKC1 DLX6 DMD DMKN DNAH1 DNAH10 DNAH14 DNAH5 DNAH9 DNAJC13 DNAJC16 DOCK10 DOCK4 DOCK8 DOCK9 DOP1A DPM3 DPY19L2 DPYD DSCAML1 DSE DSP DST DYNC1I1 DYSF EARS2 ECHDC2 EDAR EEFSEC EIF4A1 ELMO1 ELP4 EPB41L3 EPHA1 EPHX1 EPPK1 ERCC6 ETS2 EXOC4 EXOC8 EYA3 FADS2 FAM162B FAM20B FAM222A FANCE FAT1 FAT4 FBXO10 FER1L6 FGA FGFR2 FGG FMNL2 FNDC1 FNDC9 FOLH1 FOXD4 FOXK1 FRMD3 FRMPD4 FRS3 FTCD FTH1 FTMT GABRA5 GALNT13 GANC GATA3 GDF2 GDI1 GINS2 GLG1 GLS GLT1D1 GNAS GNL2 GOLGA6A GP2 GPC3 GPN1 GPR34 GPRIN2 GRIN2D GRM5 GSPT1 GUCY2F H2AC15 H2AZ2 HCLS1 HDGFL2 HEATR1 HEATR5B HERC1 HERC2 HGS HHLA1 HLX HORMAD1 HOXB13 HS3ST6 HSPA6 HSPB3 HSPBP1 HTR3B HTR3D ICE1 IDO1 IFNA7 IFNA8 IFT140 IFT172 IGDCC4 IGSF1 IGSF3 IL17RE IL1RAPL2 IL1RN IMMP1L INPP5A IPO8 IQSEC3 IRF9 IRS1 ITGA7 ITGB4 ITLN2 ITPR3 ITPRID2 ITPRIPL2 KAT6B KAT8 KCNB2 KCNC1 KCNH1 KCNK7 KCNN1 KCNN3 KCNV1 KDM2A KDM5B KIAA0232 KIF11 KIF18A KIF1A KIF26B KIF4B KLF11 KMT2C KRABD1 KRT1 KRT8 KRT83 KRTAP1-3 KRTAP3-3 KRTAP4-11 KRTAP4-5 KRTAP4-9 KRTAP5-4 LARGE1 LDLR LGALS9B LHFPL3 LHFPL6 LILRA2 LILRB2 LRP1B LRRC49 LRRFIP1 LSR LTBP2 LXN MACROD2 MAML2 MAML3 MAP1LC3B MAP3K1 MAP3K6 MAP4K5 MARS2 MASP1 MBD5 MBD6 ME1 MEGF10 MESP2 MET MIA2 MID1 MLIP MMEL1 MMP19 MMP3 MPDZ MRGPRX4 MRTFA MTCH1 MTNR1B MUC12 MUC16 MUC2 MUC20 MUC4 MUC5B MX2 MXRA5 MYH11 MYLIP MYLK MYO15A MYO5B MYO7A NAA30 NAB1 NACA NACAD NBEAL1 NCAM1 NCOA3 NCOR2 NCR3LG1 NEB NEFH NFAT5 NFE2 NFX1 NHERF2 NIBAN3 NME8 NMNAT2 NOS2 NOTCH1 NOTCH2 NPC1 NRL NRXN2 NSD2 NSMCE2 NT5C3A NTPCR NTRK3 NTSR1 NUDT10 NUDT11 NUMBL NUP160 NWD2 OAS1 ODAD2 ODF1 OLFM3 ONECUT1 OPTN OR10G7 OR14A16 OR2L13 OR2T8 OR4D6 OR52E8 OR52L1 OR52N5 OR8H3 OTUD6A P4HA3 PAGE2B PALM2AKAP2 PAM PATJ PAX9 PCDH15 PCDHA11 PCDHA13 PCDHA4 PCDHA5 PCDHA8 PCDHB12 PCDHB13 PCDHB8 PCDHGA1 PCED1A PCGF5 PCIF1 PCM1 PCNT PCYT1B PDE11A PDE4B PDGFRA PER3 PHF2 PHF8 PHKA2 PHKB PHLDB2 PIK3AP1 PIK3CA PIK3R1 PKD2L2 PKHD1 PKHD1L1 PLBD1 PLCH1 PLD3 PLEKHA4 PLEKHG2 PLEKHG4B PLXNA1 PLXNA4 PMS1 PNPLA7 POTEC POTEH POU3F3 PPARGC1B PPM1D PPM1E PPP2R1A PPP2R5B PRADC1 PRIM2 PROK1 PRPF40A PRR5L PRSS37 PSMC6 PTBP3 PTGER2 PTGES2 PTGR2 PTPN12 PTPN13 PTPN21 PTPN3 PTPRB PTPRZ1 PXDN QSOX1 R3HCC1 R3HDM2 RAD51AP2 RAD9A RANBP9 RASSF2 RAVER1 RBM12B RBM26 RBM27 RBM4 RBMXL1 RBMXL3 RBSN REPIN1 RFPL3 RGL3 RGPD3 RGS7 RHPN2 RIMBP2 RIPOR2 RNASE7 RNF181 RNF208 RNF216 ROBO3 ROR1 RPGRIP1L RPS27 RUSC2 RYR1 SASH1 SAV1 SBF1 SCAMP2 SCG5 SCN3B SCN4A SCN5A SDK1 SEC14L3 SERPINA12 SERPINF2 SERPINI2 SESN2 SETX SFI1 SH2D6 SH3GLB2 SIGLEC8 SIM2 SKA3 SKIDA1 SLC12A4 SLC25A36 SLC38A8 SLC45A4 SLC6A18 SLC7A13 SLITRK5 SMARCA1 SMARCA2 SMARCA4 SMC2 SNAPC3 SON SOX9 SPAG8 SPEF2 SPEM2 SPRING1 SRBD1 SRP68 SRPX SRSF4 SSX1 SSX5 STAT6 STRA6 STS STUB1 SUPT20HL2 SUSD2 SYNE2 TAF1 TANC1 TANC2 TARBP1 TAS2R30 TAS2R50 TBC1D8 TBC1D9 TCHH TCIRG1 TCN1 TCP11L1 TEFM TEKT5 TENM3 TENM4 TENT4B TEX11 TF TFAP2A TFAP2B TGFB2 TGM2 TGM7 THAP11 THAP12 TIMELESS TMC5 TMEM108 TMEM117 TMEM128 TMEM145 TMEM14B TMEM178B TMEM205 TMEM208 TMEM234 TMEM38A TMPRSS13 TMPRSS6 TOMM34 TOX2 TP53 TP53AIP1 TPTE2 TRAFD1 TRAK1 TRDN TRIM24 TRIM49 TRIM49B TRIM49C TRIM58 TRPC7 TRPM1 TSEN2 TSEN54 TSPO2 TSSK3 TTC21B TTC28 TTN TWIST1 TYW2 UBAP2 UBE2A UBE2D2 UBE2O UBE4A UBN1 UGT3A1 UPRT URB2 USH2A USP11 USP17L10 USP17L15 USP17L7 USP17L8 USP22 USP32 USP40 USP5 UTP20 VCAN VEGFB VN1R2 VPS41 VPS8 VSIG2 VSIG8 VSTM1 WDFY2 WDR35 WDR90 WFIKKN1 WNK3 WNT7B WWC2 WWOX XAB2 YY1AP1 ZBTB37 ZBTB41 ZC3H18 ZCCHC14 ZFAND4 ZFP28 ZFYVE19 ZHX2 ZNF219 ZNF233 ZNF236 ZNF486 ZNF506 ZNF560 ZNF57 ZNF614 ZNF763 ZNF77 ZNF799 ZNF814 ZNF880 ZNF99 ZNRF3 ZSCAN18 ZSCAN4 ZSCAN5A
